Paper: PMC11157870
Source: Rummagene, which extracts columns of genes from supplementary tables. Genes are given as human symbols even where the study used another organism, and not in the table's order.

Column: 13578_2024_1249_MOESM1_ESM.xlsx-Supp_Table_1-Unnamed_3
Genes (176): RARS1 TUBA1C RPS9 ATP5F1C PARP1 RPSA EPRS1 HSPB1 RPS4X HADHB DHX9 RPL35 RPL31 RPL15 RPS19 MYO1B EWSR1 SQOR RPL10 CAD UPF1 RPS24 CCT3 CCT6A LAD1 MYO1C HSPA5 RPL11 EIF2S2 RPN1 AHNAK MYH9 LRPPRC RPS7 RPS20 AHNAK2 MYO6 RPS8 MCCC1 HSP90AA1 RPL13 PYGB ITGB4 HNRNPA2B1 PCBP2 TUBA1B LAMB3 ACACA RPL30 GAPDH LMNA TUFM RPL23A RPL13A RPL9 RAN G3BP1 RPL3 ATP1A1 RPS18 DDX21 RBM39 SLC25A5 MCCC2 MRPS9 RPS17 RPL6 HNRNPU XRCC6 RPS6 RPL14 HSPA9 RPL19 RPS27 TMEM33 RPL17 RPL18A MACROH2A1 RPS3A TUBB4B LDHB EEF2 HSP90AB1 ACTB MYH10 RPL7A NUCLEOLIN EEF1G RPL32 DYNC1H1 HSPA8 HNRNPH1 TUBA4A LDHA ARF4 PLEC RPL8 CP ENO1 ATP5F1A RPL24 RPS15A TCP1 ZC3HAV1 KANK1 SYNCRIP GSTP1 TUBB PRKDC HNRNPA0 RPS14 RPS23 TAGLN2 IARS1 RPS25 HNRNPM HNRNPK RPS11 RPL23 HSPD1 FLNB CCT4 MYL6 YBX1 SFPQ ANXA1 ATP5F1B RPL28 RACK1 RPS2 RPL7 EIF4G1 RPL27 RPL38 RPL12 RPS5 TMOD3 DSP CCT8 ALYREF RPL18 IFIT1 H4C1 FBL CCT2 MAP4 EHD4 KPNA2 CAPZB VIM PC RPS3 DDX5 RPL36 XRCC5 RPL10A CKAP4 LRRC59 RPL21 EIF2S1 RPL27A IFI16 PHB1 CPQ RPS16 CCT7 PCBP1 SLC3A2 RPS29 RPS13 FASN PKM KRT18 CAPZA1 RPL4 TRIM29

Column: 13578_2024_1249_MOESM1_ESM.xlsx-Significant_only_proteins-Gene_names
Genes (17): EHD4 RBM39 PHB1 RPS25 IFI16 XRCC5 ACTB RPN1 MYO1C MYH9 XRCC6 TUBA1C DYNC1H1 KPNA2 CCT3 MYO1B CPQ
